Gene lists read by software from the paper's tables and supplementary files (Rummagene). Names were converted to human gene symbols, whatever the organism studied; row order is not kept.

Genes (31): WSB2, HERC1, WDR62, COPS7A, UBE2A, PRKAB1, ABI2, CELSR1, APLNR, CDC42, AP4E1, DTNBP1, MAPT, CYBA, FOLR1, MYO7A, XBP1, SUGP1, CDK4, EHMT1, GCGR, RXFP2, GRM6, MBD4, DYNC1LI1, MIB2, S1PR3, PTP4A1, SIK3, CASR, KLHL5
Column: 41598_2022_19710_MOESM2_ESM.xlsx-Sheet1-Unnamed_1
Caption: Celsr1, Cops7a, Cyba, Dtnbp1, Dync1li1, Ehmt1, Folr1, Herc1, Klhl5, Mapt, Mib2, Myo7a, Prkab1, Ptp4a1, **S1**  Supplementary Table S1

Genes (84): PLK1, WDR47, EXOC1, POC1B, IFT20, PRPF31, RSPH9, DCTN1, BBS1, IFT140, PIBF1, NEK1, DYNLRB2, NHERF2, TUBB4B, KIF3B, NEK7, CIB2, ANKS3, NME7, CFAP161, PRPF6, UNC119, BBS4, BBS5, IFT80, DNAAF2, IFT52, VIM, CFAP61, KIFAP3, B9D2, BBS7, HYLS1, FAM161A, IQCB1, BBS10, TTLL1, TMEM237, IFT172, CDC23, DCTN2, STEAP3, IFT81, IFT38, STOM, NINL, CEP97, ANKS6, HSF1, DRC2, EXOC6, EXOC8, CEP41, IFT88, PPP1CB, EXOC4, FUZ, SPATA7, RANBP10, PACS1, INPP5E, CDH23, MYO7A, PTPDC1, RAC1, LCA5L, RALB, EXOC2, PACRG, HSPA5, RAB3IP, IFT25, VANGL2, B9D1, RPGRIP1L, MAEA, TULP3, DYNLL1, USH1C, EXOC3, DCAF7, RAF1, IFT43
Column: 41598_2022_19710_MOESM4_ESM.xlsx-Syscilia-Unnamed_0
Caption: for presence of phenotypic abnormalities consistent with ciliopathies. This data is summarized in Table **S3**  Supplementary Table S3

Genes (234): VPS35, ROPN1L, EHD1, PTPN23, AMBRA1, SLC22A4, GNB5, TTLL1, ELMOD2, NIN, GNB1, SMO, PPP2CB, ABLIM1, PPP5C, DYNC2H1, CPAP, OSCP1, RANBP1, PDE6A, SHANK2, LRRC49, IFT172, ELMOD3, NEK1, RGS22, STK36, DNAJA1, DYNLRB1, NEDD1, KIAA0753, ATP6V1D, UMOD, PROM2, BBS10, SAXO6, HAP1, IFT25, TCTN3, IFT80, TTLL6, SNAP29, SEC63, KIF3C, CIMIP6, IFT52, RAB10, EXOC4, SCLT1, FAM161A, DRC2, ORC1, ATP6V0D1, BBS1, PDE6B, CEP97, ENKUR, GNA11, USH1C, ABCA4, PTPRK, SPATA7, APOO, PIBF1, SAG, NME7, PSMC2, NPHP1, TRAPPC10, MAPT, EXOC6, TULP4, MYO3B, STK33, SUFU, CCDC146, TULP3, DSTN, SHH, FNBP1L, PLK1, TTLL3, ADGB, DNAAF2, IFT140, STX3, MYH10, BEST2, MAPRE3, POC1A, CLASP1, CDH23, MYO15A, KCNJ16, DYNLRB2, NINL, DNAH1, CCDC33, NUP35, GNAS, ADCY3, IFT43, SPATA6, CEP290, EFTUD2, WRAP53, NGFR, CYB5D1, ATP2B2, RAB11A, ATXN10, KIFAP3, PCM1, TUBGCP4, MYO7A, SPAG17, ATG16L1, CSNK1G1, CEP250, VANGL2, CNOT10, PCDH15, B9D1, ATP2A2, TCTN1, PSEN1, PTPDC1, MARK4, CEP19, NEK11, PARD3, RAB23, NUP62, SCCPDH, IFT81, RAPGEF2, SPAG4, TTLL4, NUP37, MYO5A, TUBB2A, CYFIP2, ODF1, RSPH9, EXOC3, RABL2B, PKIG, TUBB4B, PARD6A, B9D2, BBS4, UBE2B, MKS1, PIK3C3, IQUB, TMEM138, FBF1, POC1B, CCDC39, DCTN1, PACRG, SSX2IP, TBC1D30, CNGA3, IFT88, TRIM59, EPS15, DNAH17, TRAPPC9, MYB, BBS5, ODF4, KIF3B, PKD1, IRS1, PABPC1L, WDR47, INPP5E, KCTD10, PTCHD3, FUZ, IFT20, CYLD, CEP41, PLCB4, DNAH5, TMEM237, RSPH1, KATNAL2, CTNNB1, IQCB1, PDE4C, RAB15, KLC2, WDR11, RAB11FIP3, RPGRIP1L, PHTF1, DNAH2, DNAL1, DYNLL1, IQCE, VDAC3, ARF4, HYLS1, IFT38, ULK3, PKHD1L1, LAMA5, RAB3IP, FBXO15, RRAD, RTTN, ANKS6, CEP135, NEK2, C2CD3, RILPL1, CEP164, ALMS1, FOCAD, BBS7, ATP6V1C1, AKAP9, MAGI2, LRBA, RAB36, DNAH6, DNAJA4, CATSPER3, EZR, EML1, LDHA, DNAL4
Column: 41598_2022_19710_MOESM4_ESM.xlsx-ciliacarta-Unnamed_0
Caption: for presence of phenotypic abnormalities consistent with ciliopathies. This data is summarized in Table **S3**  Supplementary Table S3

Paper: PMC9715561
